Gene lists read by software from the paper's tables and supplementary files (Rummagene). Names were converted to human gene symbols, whatever the organism studied; row order is not kept.

Genes (17): ANGPTL8, APLN, APOC1, CDKN2C, CETP, CIMIP2B, DGAT2, ELOVL6, ERAP2, FFAR4, GATD3, HSD11B2, PNPLA3, PRRT4, SLC2A5, SREBF1, THRSP
Column: mmr-16-05-6570.nxml--Gene_name
Caption: downregulated (the top 20 up- and downregulated genes are presented in Tables III and **IV**)  Expression of the top twenty downregulated genes in MSL compared with control, isolated from abdomen adipose tissuesFOSBSELERORBSIK1EGFL6EGR1EGR2SOCS3PTGS2ATF3IL6NR4A1FOSC2CD4CRND1ZFP36CSF3NFKBIZEGR3JUNB

Genes (20): ATF3, C2CD4C, CSF3, EGFL6, EGR1, EGR2, EGR3, FOS, FOSB, IL6, JUNB, NFKBIZ, NR4A1, PTGS2, RND1, RORB, SELE, SIK1, SOCS3, ZFP36
Column: mmr-16-05-6570.nxml--Gene_ID; mmr-16-05-6570.nxml--Gene_Name

Paper: PMC5865826
